Paper: PMC4340482
Source: Rummagene, which extracts columns of genes from supplementary tables. Genes are given as human symbols even where the study used another organism, and not in the table's order.

Column: v1.xml-Table_2-Involved_genes
Genes (7): DEK KMT2A MMEL1 PDGFRB RPL22L1 RPN1 TP53

Column: v1.xml-Table_2-Consequence
Genes (6): CREBBP KMT2A NUP214 RPN1 RUNX1 TP53

Column: v1.xml-Table_5-Mutated_Gene
Genes (12): ASXL1 ATRX CEBPA CSF1R EZH2 JAK2 MPL NPM1 PTPN11 RUNX1 TET2 TP53
